Paper: PMC6855407
Gene lists read by software from the paper's tables and supplementary files (Rummagene). Names were converted to human gene symbols, whatever the organism studied; row order is not kept.

Column: pgen.1008446.s001.xlsx-Sheet1-Human_ortholog_partial
Caption: Data, encoding 1,828 coding genes. These genes can be classified into 468 gene families (**S1 Table**)  The gene families, publication identifiers, human orthologs, and mouse gene names for the SSDR regions in the mouse genome.SSDR, strain-specific diversity region.(XLSX)  Click here for additional data file
Genes (255): ABCC3 ACAD11 ACTRT1 ADHFE1 AK4 AKNA AKT1S1 AMY2A ANG ANKAR ANKRD40 API5 AQP7 ARID5B ARIH1 ARL4A ARRDC4 ASAP2 ASNSD1 ATG4A ATP1B4 AURKC B3GALT4 BCL2A1 BGLAP BTBD7 C12orf60 C19orf12 C1S C6orf118 C6orf58 CA1 CAPN3 CAPS2 CBR1 CCDC7 CD1D CD55 CDC20B CDK6 CDV3 CEP170B CHI3L1 CHIA CLCN4 CLDN34 CLK1 CLSTN1 CLVS2 CMA1 CNPY4 CNTNAP2 CPT1B CRISP1 CRX CSTA CTR9 CWC22 CYYR1 D2HGDH DERL2 DESI2 DMBT1 DMRTC1 DMTF1 DNAH7 DPPA2 DRG1 DSG1 DYNLT1 ECH1 ECI2 EFHB EOLA1 ETNK2 FAM111A FGF10 FLACC1 FLT4 FOLH1 FRYL FTHL17 GAB3 GAL3ST2 GDI1 GJA3 GLIPR1 GLP1R GPR137B GSDMA GSTA2 GSTA5 GTF2A1 HACL2 HAMP HEATR5A HELZ HJURP HMCN1 HNRNPL HRAS HSP90AB1 IFFO1 IFT172 IGFBP7 IL21 IL38 INIP IQCM IRF5 KAT2B KIAA1614 KIFC1 KNG1 KRR1 LAMTOR4 LARP4B LCORL LGALS4 LRRD1 LUZP4 LYN MAPRE3 MARCKS MBLAC1 MCF2 METTL4 MEX3C MFAP1 MFSD8 MID1 MIS12 MMAB MNMIP1 MPLKIP MROH2A MTHFS MTRR MUC4 MVK MYO9B NAIP NCOA7 NDC80 NDRG3 NDUFAF4 NFKBIE NFX1 NIFK NOP2 NPHP3 ORM1 OSBPL5 OTUD4 OVCH2 PANK2 PATE4 PDE10A PET117 PHF11 PHLDA1 PIN4 PIP PISD PKD1L2 PMS1 PNKP POLR2B POP4 PPM1K PPP2R3C PRDM1 PRH1 PRKCQ PRL PRORP PRR23A PRSS21 PSMD3 PTBP1 PTCHD3 PTGS2 PTOV1 RCBTB1 RCN2 REN RNH1 RPP21 RRS1 RSPH1 RTL8C SCAF8 SCART1 SCML2 SDC2 SELENBP1 SF3B5 SFI1 SGO1 SGSM2 SHCBP1L SIRPB1 SLIRP SMAD5 SMCO3 SNW1 SOCS6 SP140 SPDYA SRA1 SREK1IP1 SRR ST6GALNAC1 STAT4 STX6 SUGCT SYTL3 TACSTD2 TADA2B TAF1B TEAD4 THAP1 THRAP3 TMSB15B TNFAIP3 TNPO3 TOMM7 TOPORS TRAK1 TRAPPC14 TRPM8 TRPS1 TSR1 TTC17 TUFT1 UBA5 UBASH3A UBR7 ULBP1 UNC93A UQCC6 USF2 USP51 VPS52 WASF3 WBP11 WDR46 WIZ XIAP YME1L1 ZAR1 ZG16B ZNF616 ZNF730 ZSCAN4
